Gene lists read by software from the paper's tables and supplementary files (Rummagene). Names were converted to human gene symbols, whatever the organism studied; row order is not kept.

Genes (11): JUN, MUC1, ERBB2, STAT3, ETS1, LIN28B, BCL2, PIGF, E2F3, MMP13, BCL3
Column: 1478-811X-12-30.nxml--miR-125b_targets
Caption: Tumor suppressive potential of miR-1**2**  miR-125b associated with tumor suppressive signaling in cancerE2F3MMP13EPO, EPORETS1ENPEP, CK2-α, CCNJ, MEGF9ERBB2/ERBB3MUC1ERBB2IGF1, IGFR, mTOR, RSK1PI3K/Akt/mTORTACSTD2 (TROP2)Bcl-W, Mcl-1, IL-6RBCL2PIGFLIN28BSTAT3BCL3HER2/HER3c-Jun

Paper: PMC4011766
